Paper: PMC3950339
Gene lists read by software from the paper's tables and supplementary files (Rummagene). Names were converted to human gene symbols, whatever the organism studied; row order is not kept.

Column: v1.xml-Table_1-Gene_symbol
Genes (14): ADAMTS6, CLDN1, CXCL1, CXCL2, CXCL3, FOXO1, IL6, ISG15, LIF, MMP7, NRP1, PAPPA, RPL19, TNFAIP2

Column: v1.xml-Table_2-Gene
Genes (31): ADAMTS14, ADAMTS6, BTBD19, C4A, CADM2, CCL18, CCL2, CLDN1, CLDN4, CXCL1, CXCL2, CXCL3, FOXO1, IL1B, ISG15, KCNF1, LIF, MGST1, MMP7, MUC5AC, NFATC2, NRP1, OSMR, PAPPA, PDE4DIP, PTEN, SAMD9L, SCGB1D2, SOCS3, SST, TNFAIP2

Column: v1.xml-Table_3-Down-regulated_genes
Genes (12): SLC13A5, SLC17A1, SLC25A27, SLC2A14, SLC2A3, SLC5A1, SLC7A11, ZNF441, ZNF442, ZNF681, ZNF765, ZNF79

Column: v1.xml-Table_3-Up-regulated_genes
Genes (24): NHERF1, SLC22A23, SLC27A3, SLC28A1, SLC28A3, SLC30A5, SLC34A1, SLC39A14, SLC39A2, SLC39A8, SLC44A1, SLC4A7, SLC6A8, SLC7A1, SLC8A1, ZNF148, ZNF189, ZNF41, ZNF519, ZNF524, ZNF584, ZNF652, ZNF687, ZNF7
